Paper: PMC11381895
Gene lists read by software from the paper's tables and supplementary files (Rummagene). Names were converted to human gene symbols, whatever the organism studied; row order is not kept.

Column: mmc1.pdf-3-FABP1
Genes (27): PM20D2, PIKFYVE, PLBD1, AGPAT2, PARL, DPEP1, DUOX2, CLCA1, DMBT1, CDCA8, OTOL1, LRP1, TMEM45B, IDH3G, CCDC88C, S100A4, RAB26, YIF1B, CEP164, ARRB1, HAUS3, CKB, TFRC, PAK6, LCN2, LRIG1, FAM120B

Column: mmc1.pdf-3-DUS4L
Genes (29): LPCAT2, REG4, ERAP2, RACK1, HPCA, CYP2S1, TAGLN, PXN, ME1, UACA, CCT6B, BOD1L1, MYADM, ACOT1, VIRMA, ALDH1L1, CAPNS1, IRS2, MUC1, ANXA5, DES, VKORC1L1, CD99, MUC5B, CDC27, AMBP, IGFBP2, STXBP1, L1TD1

Column: mmc1.pdf-3-RPL13
Genes (29): RPL31, RPL23A, RPL6, RACK1, DMBT1, RPS18, EIF4A2, RETREG3, RABL6, RPL27A, RPS19, EMG1, SYNCRIP, SLC25A6, QTRT1, RPL9, RPS6, RPS3A, RPLP0, RPS14, RPL15, RPL13A, HSPA8, ACOT11, RPL12, RPL7A, RPL4, RPL7, GGH

Column: mmc1.pdf-3-SETX
Genes (29): LRP1, ACADVL, AMACR, SDC1, ACAA2, GSTT1, CYP27A1, TMEM126A, C1QBP, GAA, MARCKS, MRPL53, FBP1, SULT1B1, AOC1, RIDA, PAK6, RPA3, GSTM3, FDXR, RACK1, FAHD2A, ACSF2, RRM2B, AKR1B10, ACADSB, C1QC, AGMAT, VWA2

Column: mmc1.pdf-3-RRM2B
Genes (29): PARP1, KBTBD11, MARCKS, ERMP1, SULT1B1, FLNA, RAB25, RIDA, ITLN1, S100P, GSTM3, STING1, DFFA, CASK, TST, PCBD1, IMPA1, AK3, ATP5PD, GAA, TAGLN2, TMEM11, IGFBP2, ANXA5, MYADM, SDHB, C1QC, CLTA, QNG1

Column: mmc1.pdf-3-RACK1
Genes (28): CAPNS1, SAMD9L, FUNDC2, GSTM3, JCHAIN, FDX1, CD99, GPD1, TOR1AIP1, SNRPF, CHTOP, CCT6B, L1TD1, CPPED1, PRMT5, LHPP, ALDH1L1, SH3BGRL3, PYGM, MFHAS1, FBXL8, SPEN, ENTPD8, CHCHD6, GALT, MAOA, COL3A1, ME1

Column: mmc1.pdf-3-DPEP1
Genes (28): MRPS24, STING1, LCN2, CEP164, LDHB, HAUS3, FAM120B, PUF60, PIKFYVE, MCM3, SLC30A7, MAGOHB, GGH, ACAT2, SMURF1, TFRC, LAGE3, RPL13A, DUOX2, ERGIC2, ANP32E, H4C7, FABP1, IFI16, S100A4, H1-4, HLA-A, BAZ1B

Column: mmc1.pdf-3-CD99
Genes (29): NME3, RPL13A, GSTM3, BCAP31, RPL14, RPS25, MCM3, RPS19, RPL24, RPL34, TAGLN2, PRMT5, CAPNS1, RPL7, PLGRKT, RPL7A, COPS5, ACSF2, NME1, RPL27A, RPL27, RPL13, PABPC4, ALDOA, RPL15, FDX1, MCM7, MCM6, HSDL2

Column: mmc2.xlsx-9CRAstudy_Volcano_CvsNMN-Enriched_in_group_C_Cancer
Genes (141): GIPC1, CD99, IRS2, NAGA, KRT17, GSN, IGFBP2, RAD23A, UGGT1, DOCK6, CAPNS1, GNE, NANS, ARHGEF1, BROX, NEK9, HPCA, TRAFD1, ALDH1L1, TMEM165, DES, ERAP2, CHID1, NCEH1, ARMCX3, RACK1, MECR, PHF8, NUCB2, RETREG3, PPP1R12C, ANXA5, TAP1, SCFD1, BCAS1, ME1, LGALS1, DUS4L, LRCH4, HTATSF1, ATL3, DCPS, TJP1, SEC22B, ISOC1, HMGCL, ANXA6, RAB4B, ARCN1, MBOAT2, RBM5, ERGIC1, CDC27, NRM, TIMM22, MSI2, RAB6C, AMBP, TAGLN, HSD17B11, TCEA3, MUC5B, PXN, EPN1, MECP2, SYNJ2BP-COX16, DHRS7, BOD1L1, MEF2D, PIGK, STXBP1, LMNA, CYB5R3, FLNA, SAR1B, EPG5, ELOC, CDC42EP5, ASPSCR1, ALDH9A1, CYP2S1, HSD17B12, QNG1, GRHPR, TEP1, INSR, SH3BGRL3, SLC39A11, L1TD1, LOC102724594, SEC24D, MPG, CANT1, FAF2, SLC4A1, LRP10, CARMIL1, HINT2, PDXDC1, LPCAT2, ARL6IP4, A2M, MGLL, NT5DC3, MIA3, TOR1AIP2, PPP5C, FKBP11, VKORC1L1, UACA, CUTA, ACOT1, STX5, MUC1, PEF1, UBXN4, REG4, WNK2, GPHRA, CNOT12, MYADM, PDLIM2, ATP2A3, PSMD5, GBF1, BTD, ECHDC2, TJP3, PPP3CC, COPG1, PRMT5, MORC2, CCT6B, PDIA3, DNPEP, MTX3, MLPH, MIA2, CALD1, VIRMA, RAB3D

Column: mmc2.xlsx-9CRAstudy_Volcano_CvsNMN-Enriched_in_group_NMN_non-metachronous_neoplasm
Genes (224): RPL13, POLR1C, RPS20, MCM7, CTSB, PAK6, CRYBG1, RPS6, ATP5PD, SYNCRIP, DHFR, NAA50, ENY2, PUF60, TMEM45B, TFRC, MRPS28, MARCKS, TXNDC17, RRM2B, MCM6, PLBD1, RPS5, VTA1, RPL11, RBX1, PUS7, PSMB5, MRPL34, CEP164, LRIG1, MRPS34, HSD17B4, PREP, RPS15A, SNU13, NOP14, MRPL21, RBBP4, POLE2, CCNK, APOOL, DPEP1, RPL15, MRRF, EEF1A2, RPS7, CLCA1, PARL, RPS3A, RPS19, ARRB1, RPL7A, PAICS, IDH2, EMG1, AGPAT2, RPL4, SUN1, RPL9, RPS25, NARS1, MIPEP, COQ4, EIF4A1, EI24, MDN1, NAMPT, GGH, RIDA, RPS14, SND1, LRP1, MRPL22, GSTO1, RPL27, GART, SFN, TPRKB, TPI1, PBK, MCM3, RPL19, RPS13, YAP1, CYB5A, RPL10A, RPS10, FAM120B, CS, RPL13A, RAB26, RPA3, RPS18, MRPL18, MRPL53, ABCD3, MRPL38, ME2, RPL24, CNDP2, PSAP, IPO4, ATP1B3, GPAT3, RPL23A, UBE2I, RPL12, CD9, SOD2, RPS3, TCP1, RPL31, RPL6, YWHAG, AGPAT5, RAN, ZMYM6, EPPK1, AMACR, EIF5A, RNASET2, CCDC12, QTRT1, RACK1, INTS11, FABP1, RPL18, LDHA, RPL7, ARL8A, RPL32, MRPL43, SMURF1, ACOT11, MRPL58, MRPL17, H1-6, SNX3, RPL17, EIF4A2, NIT2, MRPL12, HAUS3, GTF2F1, RPL22, GTF2I, CSTB, RPLP0, RPL35A, RPS8, RRP9, RPL26, RPL27A, S100A4, RABL6, RPS2, LCN2, FASN, RPLP1, CHERP, UBE2D3, CCDC88C, PNO1, PM20D2, FKBP1A, RPL34, ACAA2, CLUH, RPL8, NOL7, LRATD2, YBX1, RPL29, RPL38, TUBB1, DPH2, TRMT10C, DTD1, RPL23, RPS12, RPL28, SIAE, IDH3G, RPL35, TPM4, CKB, WDR48, RPS4X, HSPA8, CCT7, ITPK1, RPA2, OTOL1, SMARCC1, RPS16, KBTBD11, FAU, NOB1, PIKFYVE, MLH1, TMX3, PSMA7, VWA2, MAP4K4, AHCYL2, RPL14, YIF1B, FKBP9, CDCA8, MRPL13, CHCHD2, DMBT1, RPL37A, MRPL24, MRPL27, SLC25A6, MRPL44, RPS24, PABPC1, LARS2, DUOX2, RPS9, OXSR1

Column: mmc2.xlsx-9CRAstudy_Volcano_CvsHDA-Enriched_in_group_C_Cancer
Genes (30): PRUNE2, IGFBP2, PTPN1, MUC1, LYZ, CERS2, PARP1, QNG1, POLR2M, RAB25, TAGLN, NSDHL, LMO7, ASS1, TAGLN2, CEACAM5, TMEM63A, GNE, LGALS1, GPRC5A, VAMP8, MAL2, MYADM, STING1, IRS2, FLNA, ITLN1, LRP10, KRT18, ANXA5

Column: mmc2.xlsx-9CRAstudy_Volcano_CvsHDA-Enriched_in_group_HDA_high-grade_dysplasia_adenoma
Genes (64): ACADSB, PAK6, RRM2B, EPB41L2, TST, AMACR, KBTBD11, SETX, FBP1, LRP1, PYGM, SLC25A6, ACADVL, SDHB, SDC1, IMPA1, MAOA, TTC38, MARCKS, ERMP1, RIDA, COMT, GSTK1, FAHD2A, CYP27A1, RPA3, AKR1B10, GPD1L, DHRS1, DFFA, ITGAV, C1QBP, PLGRKT, TMEM126A, ATM, SIAE, ACSF2, MRPL38, AGMAT, OPLAH, GSTT1, TMEM11, PTGFRN, ATP5PD, ME2, AOC1, RACK1, MRPL53, S100P, PCBD1, CLTA, MRPL34, ETFB, FDXR, AK3, COPS5, SULT1B1, C1QC, GSTM3, LIN7C, CASK, ACAA2, VWA2, GAA

Column: mmc2.xlsx-9CRAstudy_Volcano_HDAvsNMN-Enriched_in_group_HDA_high-grade_dysplasia_adenoma
Genes (268): SAR1A, ARFGAP1, RIDA, COPS5, HIBADH, MAPRE2, PABPN1, ATG5, IMMT, MAPK3, POU2F1, ETFDH, PIWIL3, PDIA3, SH3BGRL3, D2HGDH, SLC30A9, ALDH1L1, ATP8A1, GET4, SULT1B1, SEC14L2, CRYL1, FIS1, SULT1A3, CDC27, ACADSB, GPS1, SLC25A13, GRHPR, LETM1, ETFB, AGMAT, CAMK2G, LIMA1, COA6, NDUFAF2, SAR1B, EMC4, TPM2, SAMD9L, PPP3CC, ACAD8, COL3A1, ARF5, INPPL1, ERAP2, PDK3, PPOX, PRXL2A, FTL, DHRS1, INPP5D, PGM5, HADH, TTC38, NAGA, PTGFRN, MFHAS1, TMEM126A, HSPA6, TARS2, AHCYL1, SDHA, FAHD2A, CYP27A1, PCYT1A, MLYCD, PDHX, ARVCF, TMLHE, MINK1, DHRS11, ECHS1, TMEM165, SEC22B, PTPN6, LRCH4, PSMD7, SLC4A1, COMT, ATP2A3, LPCAT4, MRPL4, QDPR, FBXL8, UNG, JCHAIN, ASPSCR1, ENTPD8, MRPL47, RAB13, CUL4B, CHMP2A, ECHDC2, RACK1, PRMT5, C1QC, MBOAT7, ABCB8, ACSS1, SOWAHC, PYGB, SPEN, CALML5, PTER, DNAJB2, PPP1R21, SRSF5, CASK, YTHDF2, CHCHD6, TOR1AIP1, TCEA3, HINT2, NUP35, PCK2, PPP5C, FABP6, WARS2, CIB1, GNB1, PAK1, METAP2, CD99, CUTA, FBXO31, FDXR, TMEM87A, NQO1, WFS1, EPHX2, CALD1, CCS, PLOD3, GSS, SH3BGRL2, AOC1, PDPK1, C1QB, MRPL40, SLC26A6, CPT2, SAFB2, BCKDHA, SDHB, FDX1, EMILIN1, CRYM, TEP1, S100P, SEPHS1, PTGR2, SPR, CYB5R1, GHITM, SKIC2, CYB5B, ARPIN, BOD1L1, PIK3C2B, ZMPSTE24, HSDL2, ANXA13, BTD, ME1, STOM, A2M, AKR7A2, NUDC, BLVRB, PRKAB1, WBP2, AARS1, TIMM8A, RUSF1, ACO2, CAMK2D, SERPING1, SLC9A1, L1TD1, VAMP3, CHTOP, DUS4L, CHP1, GALT, ATL3, SYNJ2BP-COX16, PEF1, AMBP, MAOA, FUNDC2, NME3, ATM, TXN2, UBP1, COPS2, GADD45GIP1, FCSK, DCTN1, ZDHHC5, LHPP, ATAD3B, ATXN3, PRKAR1A, TMED4, IGSF8, BCAP31, UBXN4, TBCA, NRM, LIN7C, ETFA, HMGA1, EPN1, AKR7A3, S100A6, GSTM3, HMGCL, LACTB, SNRPF, HPCA, CLCC1, NR2C2AP, SDC1, DCTD, CPPED1, PYGM, SCO2, KIF1C, PHKG2, PPP1R12C, PLGRKT, OXA1L, TIPRL, LPCAT2, SPG7, NOC4L, SLK, TRMT112, AUH, CHMP1A, RHOA, PMVK, CYP2S1, NAXD, GPD1, CAPNS1, ALDH4A1, RETREG3, ERI3, TMEM11, ACSF2, PPA2, CASP3, CCT6B, SUMF2, MEP1A, MECR, CHID1, ENTPD5, ING5, DHRS7, PSMD10, AKR1B10, CAPZA2, AK3, SDC4

Column: mmc2.xlsx-9CRAstudy_Volcano_HDAvsNMN-Enriched_in_group_NMN_non-metachronous_neoplasm
Genes (212): DDX47, VAMP8, ARRB1, KATNIP, IGF2BP3, CSTB, EI24, ACOT11, GPX2, ITGA2, NME1, LMO7, RABIF, RPS24, CRYBG1, PUM3, RPS2, ENPP4, UTP20, IFI16, HNRNPLL, YBX1, CHERP, RPL12, RPL15, LRIG1, DPEP1, FASN, TSEN34, SYNCRIP, HDAC2, RPP30, RPS8, RPL24, EIF2B2, NENF, HSP90AB1, RPL35A, LYN, SNRPD3, RPLP0, PBK, RPL27A, MCM5, CTSB, LDHA, CKMT1A, HNRNPDL, ANP32E, RPS11, PTPN1, MCM2, RPL14, RPS16, RPS4X, RPL9, PABPC4, RPS7, IDH3G, RPLP1, MRPS24, KRT19, CCDC12, DUOX2, DRG2, TUBA1C, DDX5, KIFC1, RPL7A, FAM120B, GGH, AP1M2, EEF1G, RPS9, RAN, RPL4, RPL23A, RPL18, ERGIC2, MON2, SLC30A7, RPL35, TMEM63A, PARL, RPL10A, RPL28, PLBD1, RFT1, RPL31, RPL29, MIF, HLA-B, LCN2, DIS3, MCM3, NOL7, MEMO1, RPL11, RPS3, YY1, TOR4A, ACAT2, RPS15A, RBX1, PRC1, IPO4, PABPC1, TMEM45B, S100A4, GOLPH3L, DNAJA1, RPL27, H1-4, RACK1, HDAC1, HLA-A, RPS19, HAUS3, PRPF4, TAGLN2, RALYL, PPP2CB, PUF60, MCM7, RPL22, NRDC, ENY2, NCAPG, PKM, CDK9, RPS13, AGPAT2, YBX3, RPL13, DEK, RPL7, EEF1E1, MCM4, MYO1A, LARP4, CERS2, SLC2A1, HNRNPD, LAGE3, NPTN, POF1B, RPL13A, NOP2, HSPA8, MLH1, SMURF1, RPS6, CLNS1A, UBE2D3, YIPF6, TUBB8, SORD, NAA50, EEF1A2, SMARCC1, H4C7, MAGOHB, PYCR3, STING1, BAZ1B, MRPS34, QRICH1, RPL34, ALDOA, RPS10, CEP164, RPL21, CDCA8, RPL32, NUSAP1, CLIC1, EIF4A1, MRPL17, OTOL1, SPINT1, RPL17, SERPINH1, IRGQ, RPS12, GART, MAT2A, NCAPH, PPIL1, RAB11B, FAU, APOL1, MDN1, GEMIN4, PRMT1, RPL38, RPS25, FABP1, ERO1A, PIKFYVE, FEN1, RPS14, DDX3X, LDHB, RPL6, STK38, CLUH, GPI, LYZ, MCM6, TFRC, TRIP12, TPM3

Column: mmc2.xlsx-9CRAstudy_ANOVA-Genes
Genes (240): ME1, AMACR, CYP27A1, RBBP4, RPS18, GNE, SPG7, MUC1, PLGRKT, RPS3, PPP3CC, EIF5A, RPA3, BTD, PRMT5, CYP2S1, TAGLN, CHID1, IFI16, CLTA, RPL7A, COMT, COPS5, RPL22, RPL27A, RPS24, SDC1, RPL38, SYNCRIP, TFRC, YIF1B, BCAP31, RPL9, YBX1, TMEM11, AMBP, PLBD1, FBXL8, RPL4, STING1, MRPL10, IDH3G, ECHDC2, RPL17, RPS9, RRM2B, PDIA3, SOD2, STXBP1, SIAE, NSDHL, RPS16, RPS4X, RPS5, PUF60, PYGM, VAMP8, RPL29, ACOT11, PPP2CB, TXNDC17, RPL10A, RPS25, PABPC1, SLC25A6, FASN, TXN2, CAPNS1, CAMK2G, MCM6, DPEP1, GGH, RPS15A, MBOAT7, GALT, DHRS7, RACK1, RAB25, MRPL34, RPL13A, MECR, HSPA8, EPHX2, SERPINH1, LPCAT2, MCM5, ALDH9A1, QTRT1, RIDA, AGMAT, ASS1, MCM7, PPP5C, IRS2, RPL18, RPL35A, BOD1L1, PIKFYVE, TTC38, FDX1, RPS8, RPL32, ACADVL, HSDL2, S100A6, EIF4A2, EMG1, TMEM45B, RPL35, FABP1, RPLP0, FDXR, RPL11, OXSR1, ACADSB, PM20D2, PRMT1, CCT6B, SULT1B1, OPLAH, PPP1R21, AK3, ALDOA, RPL6, RETREG3, MIPEP, CNDP2, RPS10, MRPL12, ACAA2, ATP5PD, HAUS3, CD99, HMGCL, CEP164, RPL27, IMPA1, RPL24, ALDH1L1, SH3BGRL3, ASPSCR1, RPS3A, PCBD1, PABPC4, SDHB, NME3, CDCA8, NRM, RPL15, MRPL24, RPL28, TMEM126A, LAGE3, TAGLN2, RPL23A, RPLP1, A2M, EEF1A2, PYGB, C1QC, NOL7, KBTBD11, RPL12, ETFB, ERAP2, MARCKS, C1QBP, TMX3, IGFBP2, RAB11B, SEC22B, SAMD9L, DFFA, PARP1, MAOA, SLC4A1, ANXA5, UBE2D3, ACOT1, FAU, EPPK1, DUOX2, LGALS1, VWA2, MRPS34, RPS7, RPS19, LDHA, ACSS1, PTPN1, RPL14, DMBT1, LRP1, CERS2, SMURF1, OTOL1, ARHGEF1, GSTM3, MRPL44, RPL34, RPS2, TST, RPL31, FLNA, IRGQ, DUS4L, EIF4A1, ARRB1, ITLN1, PARL, RPS13, QNG1, RPS14, SAR1B, MLH1, ACSF2, ME2, UBXN4, RPL7, LHPP, CCT7, MRPL53, PAK6, MYADM, RBX1, AOC1, ATP2A3, MRPL58, MRPL38, SEC24D, MRPL17, MCM3, RPL13, LRP10, LIN7C, RABL6, MAGOHB, RFT1, RPS6, PSAP
